Paper: PMC11985665
Gene lists read by software from the paper's tables and supplementary files (Rummagene). Names were converted to human gene symbols, whatever the organism studied; row order is not kept.

Column: 12032_2025_Article_2713.nxml-Table_1-Gene_name
Genes (8): GAPDH, IL10, CD44, VIM, IL6, ZEB1, CDH1, CLDN1
